Paper: PMC9381797
Source: Rummagene, which extracts columns of genes from supplementary tables. Genes are given as human symbols even where the study used another organism, and not in the table's order.

Column: 41540_2022_Article_235.nxml--Group
Caption: We obtained the genes from each group (group 1 = 1685, group **2**)  GO enrichment analysis of genes in 3 groups and representative genes involved in AD pathology1COL4A5COL4A1COL4A2LEPRVEGFBBMP12CDK5MYH9MYO1CMYO5A3IFITM3CASP1ICAM-1LGALS9
Genes (11): CDK5 VEGFB LEPR MYH9 LGALS9 ICAM1 IFITM3 MYO5A BMP1 CASP1 MYO1C
